Source: Rummagene, which extracts columns of genes from supplementary tables. Genes are given as human symbols even where the study used another organism, and not in the table's order.

Genes (10): CD38 CD52 CTLA4 EGFR ERBB2 IL6 SLAMF7 TNFRSF8 TNFSF11 VEGFA
Column: 978-3-319-30472-4_Chapter_3.nxml--Target

Paper: PMC7153453
